Gene lists read by software from the paper's tables and supplementary files (Rummagene). Names were converted to human gene symbols, whatever the organism studied; row order is not kept.

Genes (5): PPP6C RAC1 WHR1 NRAS BRAF
Column: v1.xml-Table_1a-Gene; v1.xml-Table_1b-Gene

Paper: PMC4583836
